Source: Rummagene, which extracts columns of genes from supplementary tables. Genes are given as human symbols even where the study used another organism, and not in the table's order.

Genes (15): ANGPTL4 CETP EHBP1 HDHD2 HYLS1 LDHAL6B LIPC LIPG LPL MAP9 MYOM2 RNF111 SFTA2 SLC12A3 VARS2
Column: NIHMS570373-supplement-1.pdf-3-Gene
Caption: readthrough or missense. Clinical characteristics of the stage 1 study participants are summarized in **Supplementary Table 1**

Genes (16): ABCG5 ABCG8 ANKRD31 APOB APOE BCAM CBLC DYNC2LI1 HFM1 LDLR MICAL2 PCDHGA7 PGLYRP2 SHROOM1 STARD3 TM6SF2
Column: NIHMS570373-supplement-1.pdf-4-Gene
Caption: readthrough or missense. Clinical characteristics of the stage 1 study participants are summarized in **Supplementary Table 1**

Genes (12): ANGPTL4 APOA4 APOA5 APOB BUD13 LPL MLXIPL PAFAH1B2 PHF2 TEKT5 TM6SF2 ZPR1
Column: NIHMS570373-supplement-1.pdf-5-Gene
Caption: readthrough or missense. Clinical characteristics of the stage 1 study participants are summarized in **Supplementary Table 1**

Genes (15): ABCG5 ABCG8 APOB APOE BCAM CHURC1 HFM1 KRR1 NCAN NTRK1 PLCB3 SHROOM1 TM6SF2 TMC6 ZNF285
Column: NIHMS570373-supplement-1.pdf-6-Gene
Caption: readthrough or missense. Clinical characteristics of the stage 1 study participants are summarized in **Supplementary Table 1**

Genes (12): ABCG5 ABCG8 ANGPTL4 APOA5 APOB APOE CETP LIPC LIPG LPL RNF111 TM6SF2
Column: NIHMS570373-supplement-1.pdf-7-Unnamed_0
Caption: readthrough or missense. Clinical characteristics of the stage 1 study participants are summarized in **Supplementary Table 1**

Genes (10): ABCG5 ABCG8 ANGPTL4 APOA5 APOE CETP LIPC LIPG LPL RNF111
Column: NIHMS570373-supplement-1.pdf-11-Unnamed_0
Caption: readthrough or missense. Clinical characteristics of the stage 1 study participants are summarized in **Supplementary Table 1**

Genes (11): ABCG5 ABCG8 ANGPTL4 APOA5 APOB APOE CETP LIPC LIPG LPL TM6SF2
Column: nihms570373.pdf-1-Gene

Paper: PMC4169222
